Paper: PMC13638816
Source: Rummagene, which extracts columns of genes from supplementary tables. Genes are given as human symbols even where the study used another organism, and not in the table's order.

Column: 11357_2026_2097_MOESM1_ESM.docx-1-Candidate_proteins
Genes (24): ACAT1, ADAM22, ADGRG1, ANXA11, ATIC, ATOX1, ATP2B3, B2M, BDH1, CD81, COX6A1, ESD, FLOT1, FLOT2, GNG7, MAPT, NME1, PIP4K2C, RDH13, SEPTIN7, SPTAN1, TMT1A, TOM1L2, TPM3
